Paper: PMC5431468
Gene lists read by software from the paper's tables and supplementary files (Rummagene). Names were converted to human gene symbols, whatever the organism studied; row order is not kept.

Column: 41598_2017_Article_1800.nxml--Marker
Caption: negative DLBCL were characterized further for other B cell lineage and lymphoma markers including CD**2**  Summary of the B-cell and lymphoma marker distribution amongst CD19 and TP53 subgroupsBCL2BCL6BCL10CD20CD138MUM-1c-mycPAX5
Genes (6): BCL10, BCL2, BCL6, PAX5, PWWP3A, SDC1
